Paper: PMC5351588
Gene lists read by software from the paper's tables and supplementary files (Rummagene). Names were converted to human gene symbols, whatever the organism studied; row order is not kept.

Column: oncotarget-08-5774-s002.docx-1-UCSC_Refgene_name
Caption: 21 T, 12 adjacent normal (AN), and 9 true normal (N) prostate tissue samples (**Table S1**)
Genes (95): FOXE3 TAMALIN CRACR2B HS3ST4 ALOX5 OLIG3 KLK13 SOSTDC1 FEV EGFLAM HLF TTC28 ADCY4 PDZD4 TBC1D1 TLX1 CRACDL CCDC181 BCAT1 MSN CFTR FGF18 TFAP2B FAXDC2 NXPH2 GPRC5B NHS FAM110B NKX3-2 MOB3B RND2 RGS20 GCM2 CHST11 FBXO30 GREM1 WFDC2 SPARC TBX15 TMEM106A SCGB3A1 TNFRSF10C GDAP1L1 QTGAL GMDS IL17RD TULP1 CARTPT COL4A6 ADAMTS12 EPHA10 TMLHE SLC16A2 SLCO4C1 KCTD1 PGLYRP2 HS3ST1 H1-1 NBEAL2 CA3 SLIT1 PROM1 ESRRG ADAMTS9 ALDH1L1 DOCK2 CFAP90 TXNRD1 RASGEF1A GSTP1 CYP26C1 SGIP1 SALL2 PODN UCP1 HIF3A PON3 SHF RHCG AOX1 ITGA11 MSI1 HFE CYBA ZFTA SHANK2 CPLX1 CRYM PARP15 BEST4 ZNF808 SPATA6 SSTR1 CCDC8 ARX

Column: oncotarget-08-5774-s002.docx-2-Unnamed_0
Caption: 21 T, 12 adjacent normal (AN), and 9 true normal (N) prostate tissue samples (**Table S1**)
Genes (6): CYBA LRRC4 RHCG COL4A6 PROM1 HLF

Column: oncotarget-08-5774-s002.docx-3-; oncotarget-08-5774-s002.docx-4-; oncotarget-08-5774-s002.docx-12-
Caption: 21 T, 12 adjacent normal (AN), and 9 true normal (N) prostate tissue samples (**Table S1**)
Genes (7): LRRC4 COL4A6 CYBA HLF TCAF1 RHCG PROM1
